Paper: PMC9722727
Source: Rummagene, which extracts columns of genes from supplementary tables. Genes are given as human symbols even where the study used another organism, and not in the table's order.

Column: fpsyg-13-1036806.nxml--Unnamed_0
Caption: The findings of **Table 7**  Fuzzy evaluation on construct three: Universal design learning for children with learning disabilitiesItemC9C6C4C3C5C2C7C8C1
Genes (7): C2 C3 C4A C5 C6 C7 C9
